Paper: PMC10519508
Gene lists read by software from the paper's tables and supplementary files (Rummagene). Names were converted to human gene symbols, whatever the organism studied; row order is not kept.

Column: medi-102-e34826-s001.xlsx-Sheet1-Supplementary_Table_1
Genes (100): ARHGAP11A, ASPM, AURKA, AURKB, BUB1, BUB1B, CCNA2, CCNB1, CCNB2, CCNF, CDC20, CDC25C, CDC45, CDCA5, CDCA8, CDK1, CDT1, CENPA, CENPE, CENPH, CENPI, CENPK, CENPL, CENPO, CEP55, CHEK1, CIP2A, CKAP2L, CLSPN, DEPDC1, DLGAP5, DTL, EXO1, EZH2, FANCI, FBXO5, FEN1, GINS1, GTSE1, HJURP, HMMR, KIF11, KIF14, KIF18A, KIF18B, KIF20A, KIF23, KIF2C, KIF4A, KIFC1, KPNA2, LIN9, MAD2L1, MCM10, MCM6, MELK, MIS18A, MKI67, MND1, MTFR2, NCAPG, NCAPG2, NCAPH, NDC80, NEK2, NUF2, NUSAP1, OIP5, ORC1, ORC6, PARPBP, PBK, PCLAF, PLK1, PLK4, PRC1, PRIM1, RACGAP1, RAD51, RAD51AP1, RAD54L, RANBP1, RRM2, RUMY2, RUMY3, RUMY4, SASS6, SGO1, SHCBP1, SPC25, STIL, TIMELESS, TMPO, TPX2, TROAP, TTK, UBE2T, XRCC2, ZWILCH, ZWINT
